Gene lists read by software from the paper's tables and supplementary files (Rummagene). Names were converted to human gene symbols, whatever the organism studied; row order is not kept.

Genes (5): C12orf57, C2, C5, C6, C9
Column: DT-OLF-D6DT02346K-s001.pdf-7-N2

Genes (9): C12orf57, C2, C3, C4A, C5, C6, C7, C9, TBL1XR1
Column: DT-OLF-D6DT02346K-s001.pdf-7-C13

Genes (6): C12orf57, C2, C5, C6, C9, SUPT20H
Column: DT-OLF-D6DT02346K-s001.pdf-8-C1

Genes (5): C12orf57, CD82, POLR3E, POLR3H, TBL1XR1
Column: DT-OLF-D6DT02346K-s001.pdf-11-Unnamed_1

Paper: PMC13795272
